Gene lists read by software from the paper's tables and supplementary files (Rummagene). Names were converted to human gene symbols, whatever the organism studied; row order is not kept.

Genes (15): ACTA2 CASQ2 CSRP1 DEPP1 DSTN HSPB8 LBH MCAM MYH11 NET1 OR51E1 PLN RCAN2 RERGL TPM2
Column: 41467_2024_50753_MOESM1_ESM.pdf-27-Unnamed_0

Genes (15): ABCC9 ANO1 CCDC102B CD36 KCNJ8 LPL MYO1B PDGFRB PHLDA1 PLXDC1 RGS5 STEAP4 TGFBI THY1 TPPP3
Column: 41467_2024_50753_MOESM1_ESM.pdf-28-Unnamed_0

Genes (15): C7 CCL19 CFH COL1A1 COL1A2 COL3A1 DCN FBLN1 LTBP2 LUM MMP2 SFRP2 SFRP4 THBS2 VCAN
Column: 41467_2024_50753_MOESM1_ESM.pdf-29-Unnamed_0

Genes (15): ACKR1 CD34 CD74 CLEC14A HLA-DRB1 HYAL2 PECAM1 PLVAP PRCP RAMP2 RNASE1 SELE SLCO2A1 TSPAN7 VWF
Column: 41467_2024_50753_MOESM1_ESM.pdf-30-Unnamed_0

Genes (15): ANTXR1 CCL5 FTH1 FTL ITGBL1 LGALS1 LYZ RGS1 RPLP1 S100A10 S100A4 S100A6 SH3BGRL3 TMSB4X UCHL1
Column: 41467_2024_50753_MOESM1_ESM.pdf-31-Unnamed_0

Genes (10): ACTA2 CALD1 COL1A1 COL3A1 COL4A1 MYH11 TAGLN TGFB1 TGFB2 TGFB3
Column: 41467_2024_50753_MOESM1_ESM.pdf-35-TaqMan_Gene_Expression

Genes (22): ADAMTS2 ADAMTS3 COL10A1 COL14A1 COL15A1 COL1A1 COL1A2 COL3A1 COL5A2 COL6A3 COL8A1 CTSB CTSS ITGA6 ITGB4 LAMB3 LAMC2 LOXL4 P4HA1 P4HA3 PCOLCE2 TLL1
Column: 41467_2024_50753_MOESM4_ESM.xlsx-Fig_3h-Unnamed_1

Paper: PMC11628557
